Paper: PMC5833687
Gene lists read by software from the paper's tables and supplementary files (Rummagene). Names were converted to human gene symbols, whatever the organism studied; row order is not kept.

Column: 41419_2018_Article_300.nxml--Gene_symbol
Caption: other publicly available transcriptomic datasets: replicative senescence in human umbilical vein endothelial cells (HUVEC) (HUVEC-RS)**2**  DNA repair genes downregulated in common in four different microarray datasets of senescenceBARD1BLMBRCA1CDC45CDC7CDCA5CDK1CHAF1ACHAF1BDNA2EXO1FANCBFANCD2FANCGFANCIFEN1FOXM1HMGB1HMGB2KIAA0101NEIL3NUDT1PARPBPPIF1POLA1POLE2POLQPTTG1RAD51RAD51AP1RAD54BRAD54LRFC3RFC4RFC5RNASEH2ATRIP13UBE2TUSP1
Genes (39): BARD1, BLM, BRCA1, CDC45, CDC7, CDCA5, CDK1, CHAF1A, CHAF1B, DNA2, EXO1, FANCB, FANCD2, FANCG, FANCI, FEN1, FOXM1, HMGB1, HMGB2, NEIL3, NUDT1, PARPBP, PCLAF, PIF1, POLA1, POLE2, POLQ, PTTG1, RAD51, RAD51AP1, RAD54B, RAD54L, RFC3, RFC4, RFC5, RNASEH2A, TRIP13, UBE2T, USP1
